Paper: PMC11753789
Source: Rummagene, which extracts columns of genes from supplementary tables. Genes are given as human symbols even where the study used another organism, and not in the table's order.

Column: NIHMS2044432-supplement-2.xlsx-APOECh_sgRNA_off-targets-Unnamed_6
Genes (19): KCTD17 PXDN MYH4 KIF9 CORO1A RAP1GDS1 MYH7B DYNC1I1 CLCN7 COL23A1 ZSWIM6 SIM1 MYH8 CDHR3 PRDM16 MVK MYH1 MYH2 DMXL2
